Paper: PMC11190778
Source: Rummagene, which extracts columns of genes from supplementary tables. Genes are given as human symbols even where the study used another organism, and not in the table's order.

Column: jcav15p3873s1.pdf-1-Tag
Genes (47): ARHGEF1 BATF BCL3 BTBD6 C1orf53 CCDC28B CEBPD DCTPP1 DDAH2 EFHD2 ERF FAU GSTT2B HINT2 HYAL3 HYI MAFF MBLAC1 MEA1 MZT2A NAB2 NDUFB1 NFE2 NUDT14 PARD6A PCYT2 PEX10 PEX39 REEP2 SFTPD SNAPC2 TMEM91 TNFRSF14 TNFRSF18 TNIP1 TRMT2A UBXN1 UBXN11 USF2 WDR83 XRCC1 YBEY ZBTB17 ZDHHC8 ZNF219 ZNF358 ZNF394

Column: jcav15p3873s1.pdf-2-CCDC107
Genes (48): ACAA1 ADORA1 AGTRAP AIMP2 AKAP8L CADM4 CCDC12 CHMP6 CIMAP1B CLASRP CORT CPSF4 DAXX DUS1L EIF3G EML3 ERCC1 FADS3 GRHPR GRINA GSTK1 INO80B IRF7 KCTD17 MAP1LC3A MIIP MRPL36 MTA1 MZT2B NDUFAB1 NDUFB7 PICK1 PIGU PNKD RFNG RFXANK RING1 RPS6KA1 SART1 SERTAD1 SIRT7 SLC25A41 SNRNP70 TECPR1 THAP8 UNC93B1 ZBTB48 ZRSR2

Column: jcav15p3873s1.pdf-3-CLDN7
Genes (41): ABHD8 AMH ANAPC11 ARHGAP39 ASPSCR1 CCDC106 CCDC9 CLTA CNPY3 COPS6 CROCC DMAP1 EMID1 FKBP2 FTSJ1 GPX1 IFI27L1 MED10 MPST MRPL16 MTFP1 NAT14 NDUFAF3 NQO2 PAOX PKN3 PNKP POLR2I PPFIA3 PRKCZ RBFA RBM42 SARS2 SDHA SMARCD3 SNRNP35 TMEM160 TRIP6 TRMT1 USE1 ZGPAT
